Paper: PMC12474057
Source: Rummagene, which extracts columns of genes from supplementary tables. Genes are given as human symbols even where the study used another organism, and not in the table's order.

Column: vetsci-12-00861.nxml-Table_2-Primer_Name
Genes (5): GAPDH, MYH1, MYOD1, MYOG, IL6
